Source: Rummagene, which extracts columns of genes from supplementary tables. Genes are given as human symbols even where the study used another organism, and not in the table's order.

Genes (41): ABCC4 ARAF AXIN2 BCORL1 CARD11 CD74 CDKN2C CTCF DICER1 EIF4A2 ERBB4 ERCC1 EZH1 FGF10 FLT1 GATA4 H3-3B H3C11 IDH1 INPPL1 KDR LATS1 MAP3K13 MET MTAP NF2 NT5C2 PARP2 PIK3C2G PMS2 PRKCI PTEN RAB35 RASA1 RPS6KA4 SDHAF2 SLC34A2 SOX10 STAT5B TP53BP1 WT1
Column: atm-10-22-1246-supplementary.pdf-1-ABRAXAS1

Genes (41): ABCG2 ARFRP1 AXL BCR CARM1 CD79A CEBPA CTLA4 DIS3 EIF4E ERCC2 EZH2 FGF12 FLT3 GATA6 H3-5 H3C12 IDH2 INSR KEAP1 LATS2 MAP3K14 MGA MTOR NFE2L2 NTHL1 PARP3 PIK3C3 PNRC1 PRKD1 PTGS2 RAC1 RB1 RPS6KB2 SDHB SLIT2 SOX17 STK11 TERT TP63 WWTR1
Column: atm-10-22-1246-supplementary.pdf-1-ACVR1

Genes (42): ARID1A B2M BIRC3 CASP8 CCND1 CD79B CENPA CTNNA1 DNAJB1 ELF3 ERCC3 ESR1 EZR FGF14 FLT4 GID4 H3C14 HDAC1 IFNGR1 IRF2 KEL LMO1 MAPK1 MITF MUTYH NFKBIA NTRK1 PAX5 PIK3CA POLD1 PRKDC RAC2 RBM10 RPTOR SDHC SLC19A1 SLX4 SOX2 TET1 TRAF2 WHR1 XIAP
Column: atm-10-22-1246-supplementary.pdf-1-ACVR1B

Genes (42): ARID1B BABAM1 BLM CBFB CDC42 CHD2 CTNNB1 DNMT1 ELOC ERCC4 ESR2 FGF19 FOXA1 GLI1 H3C13 HGF IGF1 IRF4 KIT LRP1B MAPK3 MKNK1 MYB NKX2-1 NTRK2 PAX8 PIK3CB POLE POLR1G PRKN RAD21 RECQL RRAGC SDHD SLC22A2 SMAD2 SOX9 STK40 TENT5C TET2 TRAF7 XPO1
Column: atm-10-22-1246-supplementary.pdf-1-ADGRA2

Genes (42): ARID2 BAP1 BMPR1A CBL CDC73 CHD4 COMT CUL3 DNMT3A EMSY ERCC5 FANCA FCGR3A FGF23 FOXL2 GNA11 H1-2 H3-4 IGF1R IRS1 KLF4 LTK MAPKAP1 MLH1 MYC NKX3-1 NTRK3 PBRM1 PIK3CD PPARG PRSS8 RAD50 RECQL4 RRAS SESN1 SLCO1B3 SMAD3 SPEN SUFU TGFBR1 TSC1 XRCC2
Column: atm-10-22-1246-supplementary.pdf-1-AGO2

Genes (42): ASXL2 BCL10 BRCA2 CCND3 CDK4 CIC COP1 CYLD CYP2B6 DROSHA EPCAM ERRFI1 FANCE FGF6 FRS2 GGH GNAS H3C2 HNF1A IKZF1 JAK2 KMT2B MAF MDC1 MSH2 MYD88 NOTCH3 NUTM1 PDGFRA PIK3R2 PPP2R2A PTP4A1 RAD51C RTEL1 SETD2 SMARCB1 SPTA1 TAF1 TMEM127 TP53 TYRO3 ZBTB2
Column: atm-10-22-1246-supplementary.pdf-1-AKT3

Genes (42): ATM BCL2 BRD4 CCNE1 CDK6 CREBBP CYP17A1 CYP2C19 DUSP4 EPHA3 ESR1 FANCF FGFR1 FUBP1 GPS2 GSTM3 H3C3 HOXB13 IL10 JAK3 KMT2C MAGI2 MDM2 MSH3 MYOD1 NOTCH4 P2RY8 PDGFRB PIK3R3 PPP4R2 PTPN11 RAD51D RHEB RUNX1 SF3B1 SMARCD1 SRC TAP1 TMPRSS2 TPMT U2AF1 ZFHX3
Column: atm-10-22-1246-supplementary.pdf-1-ALK

Genes (42): ATR BCL2L1 BRIP1 CCNQ CDK8 CRKL CYP2C8 CYSLTR2 E2F3 EPHA5 ETV1 FANCG FGFR2 FYN GREM1 GSTP1 H3C4 HRAS IL7R JUN KMT2D MALT1 MDM4 MSH6 NBN NPM1 PAK1 PDK1 PIM1 PPP6C PTPRD RAD52 RHOA RUNX1T1 SGK1 SMO SRSF2 TAP2 TNFAIP3 TYMS UPF1 ZNF217
Column: atm-10-22-1246-supplementary.pdf-1-ALOX12B

Genes (42): ATRX BCL2L11 BTG1 CD22 CDKN1A CRLF2 CYP2D6 DAXX EED EPHA7 EPHB1 ETV4 FANCL FGFR3 GABRA6 GRIN2A H3C6 HSD3B1 INHA KAT6A LRP2 MAP2K1 MED12 MSI1 NCOA3 NRAS PAK3 PDPK1 PLCG2 PRDM1 PTPRO RAD54L RICTOR RXRA SH2B3 SMYD3 STAG2 TBX3 TNFRSF14 UGT1A1 VEGFA ZNF703
Column: atm-10-22-1246-supplementary.pdf-1-AMER1

Genes (41): AURKA BCL2L2 BTG2 CD274 CDKN1B CSDE1 CYP3A4 DCUN1D1 EGFL7 EPHB4 ETV5 FAS FGFR4 GATA1 GRM3 H3C7 HSP90AA1 INHBA KDM5A KMT5A MAP2K2 MEF2B MSI2 MTHFR NCOR1 NSD1 PAK5 PGR PLK2 PRDM14 PTPRS RAF1 RIT1 RYBP SH2D1A SNCAIP STAT3 TCF3 TOP1 UGT1A7 VHL
Column: atm-10-22-1246-supplementary.pdf-1-ANKRD11

Paper: PMC9761125
